Source: Rummagene, which extracts columns of genes from supplementary tables. Genes are given as human symbols even where the study used another organism, and not in the table's order.

Genes (41): CAVIN1 COG6 CSMD1 ELMO1 ELOVL6 ERAP1 ERAP2 ETS1 EXOC2 FBXL19 GJB2 IFIH1 IFNLR1 IKZF3 IL12B IL13 IL23R NCAPD2 NFKB1 NOS2 POLI PRDX5 QTRT1 REL RIGI RNF114 RUNX1 RUNX3 SERPINB8 SPATA2 TAGAP TAPBPL TNFAIP3 TNIP1 TP63 TRAF3IP2 TYK2 ZC3H12C ZMIZ1 ZNF816-ZNF321P ZPBP2
Column: pone.0186067.s001.docx-0-Notable_gene
Caption: in a batch processing. In total, 68 SNPs in 38 distinct loci listed in **S1 Table**  Selected SNPs associated with psoriasis were subjected to genotyping.(DOCX)  Click here for additional data file

Paper: PMC5636117
